Paper: PMC13607787
Source: Rummagene, which extracts columns of genes from supplementary tables. Genes are given as human symbols even where the study used another organism, and not in the table's order.

Column: v1.xml-Table_1-Interleukin
Genes (6): IL10, IL13, IL3, IL5, IL6, IL9
